Paper: PMC13347690
Source: Rummagene, which extracts columns of genes from supplementary tables. Genes are given as human symbols even where the study used another organism, and not in the table's order.

Column: v1.xml-Table_1-Cytokine
Genes (8): CCL11, CCL3, CCL5, CXCL10, CXCL2, CXCL9, IL10, IL6
